Paper: PMC13753226 (part 2 of 3)
Gene lists read by software from the paper's tables and supplementary files (Rummagene). Names were converted to human gene symbols, whatever the organism studied; row order is not kept.

Column: 12885_2026_16745_MOESM5_ESM.xlsx-Fig5_A1-Gene_symbol; 12885_2026_16745_MOESM5_ESM.xlsx-Fig5_C-Gene_symbol
Genes (1013): MLF2 FBLN1 PC UBAP2 DNPH1 OS9 CD5 PRKAA1 MAP3K20 CD55 NUP50 CAVIN3 ATP1B1 EXOSC6 LAMC2 LSG1 PPP1CC SRPX CD68 GPI BPIFB1 TMED3 AGPS RBM34 GTPBP4 CALD1 EPHB4 NEXN RAB18 PPP1R12C PGK2 HADHA ICAM1 DDX17 VCL U2SURP PRPF31 MOB2 PPIAL4G PPP1R12A GIMAP5 RRAGD PTGFRN SORBS1 SAE1 H1-2 CCNL1 PARVB REEP4 URM1 SDHAF2 HBD FLT1 CKAP5 SERPINB10 LY6D NID2 PPP1CA SPRR1A PDLIM7 MUC5B WDFY4 PROCR GNAI2 DNAJA2 SLC12A7 HELLS KIAA0930 MSMO1 PSPC1 FN1 MPDU1 SCP2 IFITM3 ACTA2 COL3A1 TMEM167A NRP2 RAB24 MYH8 MOB1B CIAO2B JMJD6 GDAP1 OGN POSTN KANK3 MCM7 SRP72 PSMB7 SF3B4 MTOR UBE2R2 SH3GLB1 PRELP MYLK4 DCTN1 H1-4 GALNT12 PDXP MRPL40 TACSTD2 PLCG1 ZC3H13 MARS1 PAK3 ACTN1 YWHAG AGPAT1 NOL6 FBXO6 WASHC4 ASAH1 FRG1 ITSN1 GDI1 RBMXL3 ATP13A1 INPPL1 SMARCC1 ACAT2 VWA1 DAPK3 ITIH3 EIF3M TAGLN ITGA8 PPP5C DLAT DAPL1 PTGIS CA8 RPRD2 PSAP KIT NNMT SNTB1 COL5A2 IGFBP7 NCCRP1 CNOT2 MRI1 ANXA8L1 DPP4 CSE1L NLK SEC14L3 NOMO1 MSRB2 RPL32 ZCCHC8 ARL6IP4 FCGBP MMP11 FAH APOC1 ESD FBXO7 KRT73 RALYL RPL7 PSMB4 C6orf47 KIAA1217 HSBP1 RARRES1 ATP2B3 SACK1B ADH7 POLR3A APP SEC14L2 COCH APOBEC3A IBA57 PPP1R14B KPNA3 ATP2B1 RBM38 DDX46 TBCB GIT2 MGAT2 PLS1 CAPRIN1 GRB7 BPHL MUC2 OPA3 ABRAXAS2 DCP1B PPIL3 KLK13 SH3KBP1 HIP1 MYLK2 KRT16 RGS19 ARFIP2 TPM3 TP53I3 TAF4 VPS35L AZU1 TGM3 POGZ RPL7A TBC1D15 ELMO2 NR2F1 IPO7 BAZ1B XPNPEP1 MINK1 CHMP2A TCOF1 ADIPOQ F10 IKBIP SPRR3 EIF1AY CAPNS2 ELMOD2 AHSG HSPE1-MOB4 SCAF1 ALB HGS UBAC1 KRT9 ANKRD30B PANK4 PMM1 FGFBP1 DDX60L FABP4 UGGT1 SNX6 ACTBL2 KDR ARHGEF12 FXR2 PSME3 ARL2BP ITGB6 DEPTOR WDHD1 AMPD3 NF1 DNAJC5 KDM1A AAK1 CFD CTNNAL1 CBR4 WNK2 ITCH C4BPB TRIM3 HLA-DRB3 STOML3 CYP2S1 DOHH ORM2 ADH4 RBP4 SHBG TTC22 TTR SEC61A1 IFITM2 RRP15 PSMC6 GTPBP1 EPX STX11 SNRPC PIGG LIPA MUC1 TK2 PALLD MYH9 JUNB DDX54 NDUFA6 WNK4 ERG28 RPL7L1 LDHA HDHD5 DNAJB9 MTMR12 OAT RBP7 HSPA5 MTHFD1L ZNF622 KPNA6 CTSG RIT1 CAPN7 ANKS1A RRM1 SYNM PLCH2 HSD17B11 CLTA STAM2 DBI APOBEC3B LARP4B IRAG1 NAAA ZFYVE21 CFAP20 KANK2 CRIP2 AGO1 UBE3C NALCN RPL3L AMDHD2 VASP DPY19L1 COBLL1 VSIR MMP14 CDCA8 PRAF2 ATP2B2 SELENOT GRK2 COL18A1 HACD3 GUSB HS1BP3 GALC TINAGL1 TDRD7 DOCK4 MTCH1 ELMO3 ECM2 NTAN1 HNRNPC FBLN5 PPFIA4 GTF2IRD2B ISG15 INTS13 PRKG2 INTS9 SPC24 LACTB H1-3 MTMR1 UBP1 MRPL44 ARHGDIA DPYSL3 CLNS1A TTC4 SPINK5 YLPM1 NOL3 POLA2 LMCD1 ITIH2 NDRG1 CNN3 C1QB DHX38 ACOX3 ATP8B1 EFHD1 PPA1 HINT2 PLPP3 SERPINA1 HDGFL2 IGF2BP2 RNASE2 RPS21 WWC1 CALU NDUFS4 KRT74 PDGFRA ZNFX1 PLP2 VPS37B PRUNE1 CCDC127 MIA2 DNTTIP2 NFKB2 PAXBP1 FABP5 NCAM2 LIN7A MARK3 UCHL5 SEC23IP ANKRD30A DUSP3 ATP6V1C2 EEA1 ALDH1A2 ATP2B4 NOMO3 MAPK13 NCOR2 IREB2 CMPK2 EXOC2 OSBPL5 TGM1 VCAN PCMT1 SPTBN4 ILK HPCA PEDS1-UBE2V1 UACA AUH YIPF3 RPS23 JPT1 PGLYRP2 TATDN1 AP1M1 SH3BGRL3 ITGB7 DCTN4 SERPINC1 PYCR1 GTF2F1 CLSTN1 PGM2L1 GRSF1 IARS1 EMILIN3 IDUA CSTF3 DHRS4L2 CSRP1 RPS11 SCARB2 SEC16A ATP5MG GTF2H4 TRAF6 MRPS28 TRIR CMSS1 TOR1B CNN2 MMP1 DNM3 AAMDC ADD1 BIN1 ACTR2 CD163 DENND2B PSMD5 RNASEH2C STX12 TOR4A BLVRA S100A6 TXLNA RFX5 NAT10 UROD THOC2 FOLR2 MFAP4 GC DPYS KRT4 COL8A1 FBXO2 UBE2D3 RAB4A DUT PLXDC2 RPL37A CROCC2 DENR ACTA1 SCCPDH SCYL1 FLT4 LAMA4 SEMA4B AURKB MMS22L SFPQ BCKDK ITGA11 ALG12 VMA12 C9 RNF40 AKR1B1 ACTG2 TGOLN2 MYL12B TRIP10 S100A14 CDC42EP5 GYS1 OPTN WWP2 PLCB3 STK24 NAGA RELCH CHL1 BNIP2 GMPR2 MRPS22 HTT PKP4 SWAP70 FMOD CP PPBP PEA15 RBBP5 DDX50 ALOX15 ALKBH7 TMSB10 PGLS SRRM1 PDCD4 ARHGEF17 NDUFA2 ECI2 SLPI SERINC5 APOL3 CKAP2 TGFBI BCAT2 PSMD2 OPLAH MYL9 TAX1BP3 ELP2 EIF3L RCN2 RAP2A FLT3 CDH3 CARS1 SSR4 PLD3 ACOT7 PRDX5 DOCK10 ARMC8 KIF11 MAP4K4 CELSR2 PDLIM1 TMOD3 DNAJC10 ALG1 NUP88 ACAP1 AXL SMNDC1 GPX3 KRT78 CLC PTPN7 FERMT3 WBP11 MX1 MYO1E NUDCD1 MSN MLPH WASHC3 MIOS FBN2 PROS1 NCBP1 MAPK1 WDR12 DNAJC13 PPIL4 MRPL28 LIMK1 ACSL5 DYNLL2 MYO1F ASPN CS HK2 ZNF207 PFN2 PSMD11 DHX15 FERMT1 NUP107 ESYT1 KCTD8 BRAT1 SH3BGRL GSDMC CENPF EXOSC8 GOLIM4 OCLN CD74 COPS8 CTPS1 SAMD1 NPC2 SDC1 PALD1 FKBP8 APPL1 ACP5 HARS2 KIDINS220 APOE SF3B2 PFKL TPSD1 INPP4A SEC61A2 NDEL1 WWP1 NOP56 KRT17 KRT13 MED15 HPCAL1 NCK2 TPR MDH1 IMPA1 CTPS2 PGRMC1 GCLC PYM1 UBE2D2 SRC HAPLN1 RBM26 MEF2D MIDEAS UBE2V2 GIMAP1-GIMAP5 FRMD8 WASF2 PSMD9 PPFIA2 DOK2 ELN SET KPNA5 SEC24A MMAA QTRT2 SCFD1 DHRS3 RAB3GAP1 APOA2 RAB11FIP1 ALDH1B1 AHNAK2 NELFA ZBED1 FRZB CSTA MRPL53 TBL1X GHDC FABP3 HBM KRT14 CDC50B RPL3 C1GALT1 EIF2B5 L2HGDH TMED2 HEBP1 THBS1 RAD50 ITPA HNRNPA0 COA7 HSPH1 VWA5A ENTPD1 STEAP4 TPM2 ENG EIF1B APLP2 MKI67 TTC27 ZFP42 ELAC2 PTPRS CACTIN SCLY KRT12 RPS6KA4 MRPL50 RAB27B MAPK3 PRPF19 GEMIN5 VKORC1 CAT RFC2 BRD8 DOCK8 YBX2 MICAL3 MSH2 HEATR5A SFRP2 ACSL6 WFDC2 CASP3 SLC27A1 MUC16 HSPA4L MTDH PPP3CC SGCD DES EXOC1 DBN1 ALDH3B1 TRIM26 DYSF APOH GRK3 RPS6KA5 MRPS12 NHSL2 UTP25 MCU TNIP2 TXNDC17 DAG1 COX5A CPXM2 KRT76 MAP1B SART3 PIK3CA COLGALT1 PGM1 SLC27A2 DHODH CD2BP2 KIF1C CTTNBP2NL SMTN SLC4A1 ABCF3 SLC67A1 ANKLE2 GIT1 ALDH2 PIGR PTPN6 PFKM SLTM NR2F2 MSI2 PNPO C8orf33 ANGPTL1 UPF1 TAP2 SERPINA4 RAB2B NMNAT3 YARS1 MTHFD2 KRT3 UBA6 ZNF512 MMP10 LCLAT1 CLIC6 HTRA1 SENP3 IFITM1 RAD21 MYLK3 GTF2IRD2 PPAN PPP1R12B FAM107B AEBP1 S100A10 KRT75 SPTA1 HNMT HPN CPXM1 NECTIN1 MOB4 RAB14 CAPZB DENND4A SERPINB13 ZFYVE19 ATP6V1C1 SLC25A11 GBP1 AACS JPT2 PPIA MRPS16 CORO6 PRKCB RABL6 MYADM RPL34 SF1 MYO5A PGM5 DNAJC11 COPE SNAP29 CRNN LSR PPAT TNS1 HMGB3 CYSRT1 TSPYL1 EHHADH CNN1 MUC5AC TNC SIRPA SOAT1 CHMP5 CHAD RAB32 SERPINH1 PFN1 RAB21 SUMF1 GTF3C4 UBLCP1 FHL1 FAM89B C1QC HOMER1 SREK1 TF LAMTOR4 TPM1 USP4 NAMPT JCHAIN PDHA1 TRIP6 CYBB EIF5 PMP2 GGH PEX3 PXDN QPRT ASNS MTIF2 TIAL1 LDHAL6B ARID1B FKBP3 TRA2A AGR2 FYCO1 DHRS11 RHOC TMBIM6 EPCAM BYSL DYNLL1 COL15A1 COA6 DGLUCY PTPRD SNAP91 BID ISG20 LGALS1 PDLIM5 TM9SF1 PCP4 MRPL54 COL8A2 C1R GPX1 CFL2 PPAN-P2RY11 ATAD1 DCAKD AIMP1 ASCC3 SERPINI2 TM9SF4 THEMIS2 TRABD DSC2 ORM1 HLA-DQA1 FTL QKI FLNC SSH3 PPP1R3D HK3 TBK1 MIEN1 SIRAL2 LCN1 PIK3R1 ABLIM1 RDX TP53RK RANBP3 ATP6AP1 MAP7 AGO4 PITX3 DIP2B SIGLEC1 TBC1D13 EEF1D HNRNPR KRT1 GOLGA7 CDKN2C CARD8 VTN PAK2 MAP3K5 PARD6G DRG1 ASRGL1 ZFAND6 SERPINA3 ZNF800 CRTAP KDSR FIS1 LBP GSKIP SBF1 STRIP1 SPAG9 SDCBP TPM4 TANC1 CDH11 PRKRA MGST1 MYH11 NAA50 EARS2 NOMO2 PSAT1 GID8 AKR7A3 MAN2A1 MBOAT7 AHSP ACTC1 CTHRC1 PTGES RAB3GAP2 RPS6KA3 MT-ND4 JUP GSDME PPIC UBL7 HADH SCN11A HDHD3 ALDH4A1 RPL21 UCHL1 NCOR1 MYL12A APOBEC3A_B MPP1 AIF1 AFM PGD ABHD14B ARL3 RBM10 ACADSB

Column: 12885_2026_16745_MOESM5_ESM.xlsx-Fig5_B1-Gene_symbol
Genes (14): PTGES DHRS3 CELSR2 KRT13 NCOR2 SEC14L2 WWC1 MUC1 DEPTOR MLPH SLC27A2 ABLIM1 ALDH3B1 ARL3

Column: 12885_2026_16745_MOESM5_ESM.xlsx-Fig5_B2-Gene_symbol
Genes (18): POLA2 MRPL40 VPS37B DUT CMPK2 CSTF3 ITPA GTF2F1 TMED2 GSDME GMPR2 SEC61A1 AGO4 TK2 DCTN4 RFC2 EIF1B SDCBP

Column: 12885_2026_16745_MOESM5_ESM.xlsx-Fig5_B3-Gene_symbol
Genes (17): SERPINA3 FLT4 PRKG2 ALDH1A2 MMP10 VWA5A CBR4 SNAP91 MAP7 RBP4 MMP11 JUP PPBP PCP4 ENG PIGR SLPI

Column: 12885_2026_16745_MOESM6_ESM.xlsx-turquoise_Proteins-Gene_symbol
Genes (1743): IRF2BP2 PLOD2 PBX3 UBE2D1 RO60 PPT1 TOP1 MRPL1 HECA SERPINH1 F3 HAAO INTS12 RPS14 ZNG1E ITGA2 BANF1 NUP210 DNM1L RANBP2 RPL4 POLDIP3 TPMT EIF5AL1 SORT1 TSSK3 SMAD1 DPYD RENBP HNRNPM PPIB WASHC3 DLST CSTB SHOX OSBPL9 PBX1 AKT1S1 HSPB1 SRSF10 KIAA2013 ZNG1B LOC100653049 TRAP1 M6PR RGPD3 HPSE2 EHBP1 CDC73 CUL5 TMEM43 GSTA1 BORCS6 DLG3 GSS MRM2 SLC25A3 ATP5PO RPL6 DERL2 TPD52L2 SCRN2 ECHDC3 GGCT DDX47 ANXA8 FLOT2 PABPC1L2B UBTF CFAP99 HP1BP3 PTBP2 ELOC GOT1 RUVBL2 XRCC1 UGDH LTA4H PSMA3 TMED10 UCHL5 DHX36 PRKCI LGALS3 SETDB1 CORO1B UBE2E3 AKR7A2 ZGPAT FRG1 SERPINB4 PIK3R1 ACAT2 PURB PYCR3 RAB6A ARHGAP17 POP1 POMP STK39 RPL39 VPS8 RBM15B SLC25A20 LACTB2 FIGNL1 DERA ARF3 PNP HLA-DQB1 PPP1R12A SLC25A4 CDK8 FGFBP1 MRPL13 GYS2 ITGA2B CTDSPL2 CASP1 ITGA6 UBA3 TTC9C RBSN DDX3X SUGP2 HMGB1 PDZD11 SCYL1 CHMP4B NIPSNAP3B PRKX ACYP1 B2M RPS20 DEF6 TMED4 AAAS SAR1A PSMC2 AP2S1 MSRA MUC21 PGM3 CHMP3 ZNG1F DNM1 SFPQ GHDC SUCLG1 IBA57 PSMA5 TAF15 RHOC UBA52 MZB1 PTK2B RPS12 HNRNPCL2 UBE2E2 SNRPF HSPE1 MZT2B TRIM25 PPP5C RTF2 LSM8 SPATS2L BCL2L1 DPH2 CPNE3 RBM27 TERF2 AUH LCP1 GGA1 SYPL1 LGALS7B STMN1 FDPS TFAP2B STAM2 HDAC1 KRT77 NFYC ALG13 NR3C1 SLTM COXFA4L3 GRK2 HNRNPCL4 RABAC1 ARCN1 CD9 UBE2T EMSY YWHAE RPS5 SACK1F SCAMP4 CLIP2 IPO9 CPXM1 UBE2D3 HNRNPCL3 LYPLA1 TCEA1 CTSD ISYNA1 UBAP1 RPS24 RAD23A TRIR TMEM205 SF3A3 LYNX1 NDEL1 ENSA ID1 MPHOSPH10 TAOK2 RPL3 MAN2B1 TXNDC5 ALDH3B1 PABPC1L2A RAB3GAP2 MAP1LC3A GLOD4 KRT12 PPID GSR ARF5 LCLAT1 RAX CRYM ACO2 CDV3 ARHGEF2 RPL3L DBT ARHGAP29 G6PD RNPEP RACK1 MRPL15 MBNL1 NUDT16L1 H1-2 SNRPG NDUFS6 TFAP2E RHOA SRSF11 GGACT ESD PLCD1 NUDT1 NMI TUBA3E MRTFB NDUFS8 ENPP4 UBB EIF2B2 PRPF4 PKP2 THUMPD1 SPRR1A ANKLE2 PHKA2 RRBP1 DECR1 HARS2 SRI TUBA1C NDUFA5 DPH1 UBE2D2 FRZB NFATC2IP ANKRD30B HSPA4 ENO3 LRWD1 PICALM MRE11 IMPDH2 RPA1 ABCC2 MPST CALM2 ATAD2 B3GLCT RPEL1 TXNIP EFTUD2 ACSL4 ALG11 DPP9 BRK1 SACK1A GOLT1B DUT SETD3 ITIH5 IWS1 KNTC1 IGF2BP3 CTAGE8 F11R KRR1 AKT3 MSRB3 FHIP2B DCTN2 SRSF12 AIP ESYT2 RPN1 WDR4 PDIA6 THYN1 CTNNA3 LSM1 ABCB6 DNAJC10 DDX49 FKBP4 PDPK1 COQ8A HELLS PRMT8 PDIA3 GRB2 PLEKHO2 APRT GCA ESX1 S100A11 ACTN4 KRT15 NDUFS3 HOOK1 LZTFL1 ATP5PB NDRG2 ANAPC4 KARS1 CEPT1 OTUD7B PLXNA2 DHX9 PSMF1 BTF3 ABCC5 CSTA PPP4R3A PROS1 SNRPD1 DGLUCY KRT13 FAU ACTR3C YBX3 TMEM259 TANC1 COPA ARHGDIB UQCR11 PCBP3 ATP1A1 TM9SF3 HMGCS2 DAPK3 C6orf89 MT-CO2 MYL6B RAB6C H1-6 UBL4A TNS4 FCHO2 STRIP1 TOM1L2 UQCRC2 SNRPE SGPL1 XRCC5 TMEM165 GAPDH CLN6 WIPF1 DEK CORO6 PFAS KHDRBS1 CTSL WDR37 TUBA8 LIMD1 DCTN6 ATP2A1 CAST AKT2 ERP44 GSTA2 MAP1LC3B ZFP91 MICU1 CCDC186 EHF LYPLA2 ARHGAP33 DYNC1LI2 TRAPPC10 RPL18A RABL3 COPG1 EEF2 CR1L HSP90AB1 HSPA1L WASL MCM7 SLC30A5 PIK3R4 ATP4A CASZ1 CUX1 CPNE1 PAPSS2 POU2F3 CDCP1 CENPM DUOXA2 LY6D SMARCC1 PHB1 KCMF1 CNN2 ARF6 H1-3 LIMA1 ACP2 FAM3C MCM2 IDE DMD APOO SPINT1 HNRNPK EEF1B2 ITPR2 PCYT1A ANXA8L1 SH3BGRL LASP1 COMMD3-BMI1 HPS6 LONP1 ST20-MTHFS ENO1 RPL8 IRAG1 IST1 MYL12A S100A8 PEX14 CUTA PIK3R3 LPCAT2 CCDC97 SRSF3 MED30 PLXNA1 POLD2 MTHFS DHX29 RALYL EIF2AK2 TUBB4A LHPP CRK UBE2D4 WDR7 RAD21L1 EHD4 NUDCD1 SULT1A4 CDK7 TFAM UBXN7 DUOX1 MX2 RPL15 API5 ACADM TOR1AIP1 MEF2D BRD1 CBR3 SMAD2 HSPA9 WDR1 ZC3H15 DPYSL2 PRPF19 NXN AP1S2 DIABLO PHOX2A NTAN1 PRSS3 RARRES2 CARD16 RAB7A COQ9 NIPSNAP1 POLR2C TXNDC17 FBXO22 NOL10 CSRP2 PA2G4 PDAP1 ELMOD2 ANXA1 NCOA5 PGAM5 MAT2A VWA5A TAX1BP3 TAGLN3 PTGES3 TUBB4B DHX8 STT3B ADSS2 TLCD1 PFN2 PYHIN1 BZW1 PATL1 TUBB8 RPS27A D2HGDH MUC6 DDX31 LAMA4 DMAC2L RPL10 GYG1 RPL23A ATAD3A RPAP1 PSME1 ELMO3 ARRDC1 FAHD1 ZC3H14 ERLIN1 ALDOC COPG2 GSTA5 NAA30 PLEC INTS2 CYRIB TRIM3 NUP133 CEACAM5 CALM3 RAD50 DNM3 CCT8 NDUFB4 RDH14 PGD CSNK2A1 NCOR2 CSDE1 APP POLR2I KIF2A TOMM34 H1-4 ARL3 COL7A1 PAF1 SBNO1 PYCARD SCPEP1 FABP5 RBM26 DHRS11 DDX3Y TRAPPC9 DNAJC3 SULT1A3 XPNPEP3 UBE2I SRSF9 DGKZ ARPC5L PPIAL4E HNRNPA1L2 COPB2 ASL FOXK1 PEX11B MRPS31 TBXAS1 KHDRBS2 TJP2 CTSZ MDH1 TERF2IP AP2B1 CNDP2 MT-ND3 TPI1 C19orf33 DDX5 RPS7 HSPA8 RANBP3 CALU DNAJC8 MRPS12 AHCY CALR RPL10A SRRT VSNL1 SLC25A5 NME3 CHD4 CLPP LCMT1 VBP1 LDHA UNCX VWA8 PPIAL4D USP3 PGK2 RBM39 AGO2 GPCPD1 NSUN2 GNA13 SLFN5 HNRNPH3 MIF DAXX DHODH MGST2 DBI KCTD15 GNB4 GSTM3 NGLY1 UBC POLR2F ZBTB20 TOLLIP SYNPO CARNS1 HM13 LYN EDF1 HNRNPA0 UBE2M TSC22D3 MRPS34 U2AF1L4 RPLP1 FADD CREB1 IL1RN SPON2 MGAT1 PTPN6 KRT6B IK HPGD URI1 NAXE CHI3L1 SSR1 DLG4 MAP2K4 RPL24 MRPS15 TTC39B ARF4 ADH1B SDF2L1 TBC1D9B SCP2 EIF4EBP2 HNRNPD XXYLT1 TPRG1 CCZ1B HNRNPH1 PTER EMC3 ACSF3 MATK HMGB2 AAMDC AFG3L2 PLS3 PEF1 PPL PRMT3 HNRNPAB RAB32 SKP1 DCPS MZT2A VDAC2 SRSF4 GOLIM4 GGPS1 POLR3A CD82 RASAL3 PPAT PRDX6 ELMO1 ERP29 PDIA4 PPP2R1A SARS1 LOXHD1 AGL C5AR1 RPL37A CLTCL1 GIGYF2 CTBP2 HMCN1 HSPB7 SLC25A1 FNTB TRAPPC1 PAICS ADISSP SAP18 IDH2 MTHFD1 EFHD2 NEK6 CCDC12 PRPF40A PRKAR2A PLS1 PDF RAB22A ZNF384 KCTD1 NAPRT GJA1 ATL2 ASPSCR1 TMOD1 ATP6V1A PWP2 PFDN4 KRT33B CYC1 CLCA1 ARHGEF12 GSDMB TTC39C COMMD8 UXT EPS8 FDXR SRSF6 RNASE3 XRCC6 SIGMAR1 DPY19L1 GPC1 S100A10 ASF1B TEX15 RPS17 GTF3C1 GOSR2 EMC7 RPS3A ARX POLR2B SNAP23 HAT1 ATG3 ABAT TNIP2 STAT4 HNRNPA2B1 GNL1 CTSC ALG2 DFFB EXOSC8 HSP90AA1 RHOB LAMTOR1 MATR3 NOL9 SRSF7 CCZ1 KATNAL1 COMMD9 RPS28 IGF2BP1 VDAC1 SUMO2 HEXB KIF1B KRT34 ATP6V0D1 BTF3L4 PIP4K2B URB1 SRP14 VTI1A TOMM40 EIF1AD KIFC1 PTX3 KIF21A LRRC40 PYGL TUBA3C YTHDF3 ATL3 BNIP1 ZFYVE26 PTGES2 GSDMD CORO1A MAVS MOB1B FAH IDUA RGPD4 GATM RALY PLD2 S100A7A SVEP1 PPP6R2 RBMXL3 GUK1 RAX2 KHSRP NUMB GTF2B BRD8 ABHD11 RPL9 UCHL3 FGF7 TGM1 PITPNB RIOX1 RNF213 PTGES EIF4EBP1 RIN1 PTK2 PMPCA PSMC3 GPNMB DDB2 EPHB3 HOOK3 EEF1A2 B4GALT7 ITPRID2 ANKRD30A CBX5 CYB561D2 GMPS DDTL RBM12B AKAP17A RGS14 PPP6R3 ALX3 RAD9A COX7C CRYBG2 ALDOA GNPAT NDUFA1 RANGAP1 S100A2 RXRG SMS MIX23 AP3B1 CAPN1 PARP14 INPP4B PLSCR1 IQSEC2 STX17 MEPCE ACSL3 DNAAF10 FAS PI4K2A PRDX5 SMAD3 RABGGTA LGI4 H1-1 NUP88 NDUFA8 FUT5 DSG3 EBNA1BP2 UBE2L3 PTGDS IMMT CALML3 TACSTD2 ITPRIP STRN3 UBA7 GPX4 PDS5A EIF5A2 NDUFB11 CTNNBL1 HDAC6 UBE2N TFAP2A RAB27B CYP1B1 SASH1 ERI3 THOC1 EIF4H ELAVL1 ZMYM4 VTA1 NCK2 TUBB1 UBA1 PPFIA4 ETF1 SERPINB8 RAB11B NELFCD GATAD2B OAS3 KRT6C ZC3H13 DSC1 CNOT10 PLP2 DRAP1 MAPK14 WAPL KRT2 EEF1A1 LRRC8A IGFBP2 DDX1 DNAJC1 LGALS7 VMA21 GEMIN4 TCAF1 IGF2R HSPA6 GTF2A1 USP14 FNDC3A CDK13 EXOC8 EEF2K TRIM65 ABR PYGM HIGD2A PABPC3 TOMM70 BABAM1 CBS GLO1 GSTK1 RPSA EZH2 PRIM2 SAA1 SEPTIN1 CIAO3 ARMC1 C9orf78 FLII PHOX2B H1-0 GOLM1 COPB1 PCBP1 TBC1D15 PSME2 CBR1 ANP32D VWA2 SELENOI DENND2B HBS1L DST PRKRA GSTP1 YWHAB CHP1 CTAGE9 MDH2 COPS3 FAM120C VCPIP1 CEACAM6 CLCA4 TRAPPC3 VCP CRKL KCTD5 PSMD14 ATP5F1A SNRNP40 TUBB3 CAPNS1 CSTF2 RBM8A RPLP0 TMA7 NDOR1 GART CFAP298 HSPA12A ARPP19 YBX2 DUSP3 MYH14 SLC4A2 GPD2 HK1 PIP4K2C SRRM1 TRAF3IP3 UBA5 UQCR10 GLUD1 LZIC BBLN ADPRH SEPHS2 CPSF3 MICOS13 AK5 COQ10B OTUD4 CCT6A RBBP6 RPS4Y2 STAT5B AP4B1 CRYBG1 RPL23 CCDC51 WDR18 RPS27 CERS6 DLG2 FARSB CAND1 MAL2 NFKB2 PSMB1 PRP4K ITGA11 PRRC2A FAHD2A MRPL27 DSCAM RIF1 NPL DTD1 LACTB PDCD6 LHFPL2 AKR1A1 BCKDHB CLIC1 DSP SSR4 KRT3 RCN3 EXD2 G3BP1 MAP4 CD177 TAPBPL EMC6 ARHGAP30 TTL PDS5B PCDHAC2 KRT79 PDCD4 VPS28 FASN CPSF7 KIF4A MAT2B KRT7 RNF214 NAGS IARS1 MUC1 SEC11A YEATS4 SERPINB1 SPTLC2 CTNNA2 AGPAT3 BAZ2A RPS4X IL36G ATAD1 SLC25A31 ATP5MG PTPN3 PDLIM2 CDK16 ZFAND2B MOCOS DHRS7B H1-10 KRT19 SF3B5 ATP5MF PSMB9 SRSF5 KRT74 VPS4B NASP WDFY1 LRRC59 TMEM167A SETMAR PLBD1 LSM7 GNPDA2 RPL17-C18orf32 NUP85 TTC1 GET3 GOT2 ISCU IFI30 PODXL SELENOT CLCC1 ZNG1A KRT222 LSM5 HCCS KRT71 PDCD2L UQCC2 RRS1 TPP1 CKMT2 TPPP GSDMC SLC25A6 GLRX5 CAP1 SBNO2 TK1 PRDX3 SNED1 DUOXA1 ARFIP1 USP13 SULT1A1 TAPT1 PCIF1 BICD2 ALX1 MRPS27 KIF2B PRRX2 MED28 EPN1 MOGS TSC2 NPEPPS PNO1 PCK1 JPT1 SACK1H ISG15 NSMCE1 CCT4 TUBA4A PLCG2 DAGLB RPS19 GM2A NOB1 LMAN2 PATJ KIF2C ETFB EXOC3 PREP HSD17B12 WAS PYGB FKBP11 TAGLN2 CBR4 KRT5 MTMR3 STX11 TUBB CLDN1 AMFR ADAM17 ITGA9 TMCO1 ACP1 HMGCL ADPRS ZNG1C GEMIN2 S100A14 S100B AP2A1 TBC1D10A CEBPD CDC37 NRIP2 MTAP CELF2 STX4 HAGH PPIAL4A HSPA1B PRMT5 STX5 TNPO2 MAP1LC3B2 RPS6 RPL13A RPL17 TAMM41 PGRMC1 CAPN13 SF3A2 PDCD6IP CASK MRPL4 PRRC2C GOLGA2 STRBP ATP5MF-PTCD1 IQGAP2 FNTA CTDP1 PEX5 ADGRL2 HNRNPA1 RAB1A RRAGA PPP2R5C RAB11A SHC2 SAFB MRFAP1 GUF1 ERC1 AP2M1 PKM MRPS2 ATP6V1G1 PTBP1 HNRNPA3 RPS13 SDHC CAMSAP3 VAPA TMTC3 GNB1 PCDH11X CSNK2B TRAPPC4 LSM14A DDX54 TMEM161A HACD2 UGGT1 UQCRH PRXL2A DEGS1 RPL10L SAP30BP ZFR RTRAF RFC3 HNRNPC CS PCBP2 SERPINI2 RRP7A FSCN1 PAPSS1 VPS26A DIDO1 DRG2 EXOSC1 RBMXL2 PPFIA2 THAP11 MRPS18A SH3GL1 TOR1A TUBA1B EIF4E UTRN RPL18 AGA PPIA WDR82 VARS2 PPME1 IVD PPIAL4C NUBP2 MTX2 ST14 FUT3 KRT16 EEF1G ARHGAP25 KRT14 RPS10 SMARCA2 PAFAH1B1 STAT6 MVB12A CHDH DDAH1 CHD1L RMC1 MRPL9 RNH1 FGD3 RRAGB PNPT1 STAT1 VAMP5 SH3GL2 DCUN1D4 CES2 PGM1 RETSAT RGPD1 CPN1 P4HB MYD88 BLOC1S3 GANAB GUCY1B1 APC2 TUBA1A ATP5MK TRIM5 IDH3A MRPL43 PIK3R2 RMDN3 SLC1A5 SEC61B MRPL17 PMPCB KRT6A RIOK3 MTX3 ANK3 CSNK2A2 RUVBL1 THOC3 CLDND1 SEC61G HSD17B4 POMGNT2 CNNM4 MAPKAPK2 LAMTOR3 HSPA1A CSNK1G1 RPL26L1 MT-ATP6 GBP2 UBR4 NAGK GLUL NUDT5 RFT1 COXFA4 SHOX2 PDHA1 NVL HNRNPCL1 NAA16 CDS2 INTS4 TREX1 TRMT61A ANAPC1 SNRNP70 FH MRPL16 RBMS3 TUBAL3 SLC25A24 ACAA2 SIRT3 FAM91A1 RABIF CALM1 GGA3 HIRIP3 RELB AK4 SH3BP1 CDK19 KRT20 ANG UBE2E1 FUT8 PRKD2 SET MRPL38 VAPB ETFA TYMP PSMA1 NPM3 SRP9 RAB35 CAPN2 SPTBN4 CYSRT1 UFM1 ARPC2 RPL26 LNPK MRPL41 CCDC86 BPIFA3 NDUFA13 RPL22 USP10 CCT6B HRNR SRSF1 EIF4A1 WDR36 MTHFD2 EVA1C CYTH1 EPHB4 ARHGEF10L EPS8L2 CPNE2 GNA15 UNC93B1 FLOT1 TMEM214 NEK9 EIF2S2 HMGB3 MRPL23 RPL12 DPY30 TRA2B UBAP2 PITPNA SOWAHC SMAD5 ENOPH1 CD248 ENPP7 SKIC8 EVL DCAKD SPAST PNPO ITSN1 RNASEH2B MAP3K6 COQ6 CD48 ERH DDR1 YTHDC2 TXN2 EPX PPIF ERBB4 MSTO1 SMAD9 ASPH MRPS9 RASAL1 LYPD3 RPL29 CHURC1-FNTB RBP1 CYB5R1 ECH1 UBE4B TASOR GSTA3 RPS15A CACYBP PGAM1 AHCYL2 MUC4 CHMP7 PRKACB NCOR1 HEATR5B HMG20A MRPL39 TBCE PSMB4 PPP2R2B RCC1 TMEM258 ATP12A AASS MAP7 ME3 ARHGAP18 NDUFV2 RABEP2 MAP2K2 TMX1 PI4KA OSTF1 TMED1 NDUFAF3 FLNB KCTD12 TRIM29 PCDH11Y RPL36 PEX6 AP3M1 MRPS6 RPL27A DUSP23 EIF5A TLE5 S100A16 CR1 FUBP3 USH2A POU2F2 BROX GSPT1 AP1B1 TMEM179B EHHADH MDP1 ABHD5 LIN7A TBCA DHRS3 SQSTM1 SLC25A40 FECH CNOT3 NDUFB3 TMED9 CORO1C SUMO3 H1-5 CUL7 TXN POU2F1 ARPC4-TTLL3 RPS18 ARF1 GPX1 MEIS1 PLXNA3 PRPF31 HACL2 ALX4 MLLT1 RSL1D1 CFL1 TANK NCAM1 VSIR PLPP6 ECE1 RPN2 HAPLN1 PCYT1B SUOX MIPEP NDUFA3 AVEN MCEE ABI3 DTYMK CDKN2B MRPL11 SUMO4 SHMT2 CTAGE4 SUPT4H1 DOCK5 SFXN3 RNF103-CHMP3 OAS1 SSNA1 SPTBN1 CNPY3 RAB6D CYFIP2 DCTPP1 SEC22B REEP5 PALM COX4I1 RAB13 NF1 CYP51A1 ICAM3 DDX21 NOSIP OTP HPCA HIP1R C8orf33 TOMM22 DHX38 MX1 TIA1 TSLIG3B SQOR SFN S100A7 SMU1 MAPK13 PSMB3 RETREG2 ACTL6A NUCLEOLIN MED24 RBM38 MRPS17 AKTIP MT-ND4 KLC3 MDK ADARB1 ATP5ME HTATSF1 RAB3D PLEKHA2 ZC3HAV1 MYL12B PHRF1 HDDC2 HEXIM1 TRA2A NUFIP2 SSR3 STIP1 TSN NAV1 ACADSB C6orf132 TIMMDC1 IRF3 SDC1 FCHSD1 FLYWCH2 TRIP11 AGFG2 UBE2H PPIAL4F CTNNBIP1 PARS2 MRPL49 NDUFA9 TBC1D10B UBXN4 RGPD2 RBM23 NSDHL AURKB KEL CZIB TUBA3D ASCC2 ARPC5 NAA50 CWC22 POLR2G ELOB ARRB2 ACSS1 CSNK2A3 RPE ALDH3B2 EIF6 SP100 HABP4 SAMD1 MCAM DHRS4L2 ECI1 MOCS3

Column: 12885_2026_16745_MOESM6_ESM.xlsx-blue_Proteins-Gene_symbol
Genes (619): COQ8B MRPS5 ERCC6L RPA3 OAS2 YARS2 SMAP1 CPPED1 NEDD8-MDP1 RBM3 DOCK4 PIGT CORO7-PAM16 MRPL52 SRGAP2 MAGOHB GARS1 C17orf75 LCP2 ARMC10 CNOT6L DIP2B TSC22D2 RAVER2 SMC6 ADAR RTF1 NCKAP1L MYEF2 FYB1 SLC2A1 BTN3A2 ZNF706 CDC16 FTSJ3 FAM20B LYPLAL1 THOC7 IRGQ GALT CAPZA2 NIF3L1 TEX10 DENND4C MED20 RXRB AIMP2 MED12 TM9SF1 METTL3 ACP3 ATP5PD TLN1 RAPH1 NRAS PLXNC1 SERPINB9 B3GNT2 PRPF38B NIP7 S100A13 PPP2CA UBA6 TRAF1 ERLIN2 LRP1 ANKRD44 SURF4 TAF6 NELFA LCN1 ARPC1A ACOT13 STC1 SSH3 AGO3 RUNX3 TMED2 GNA14 RPRD1B LDAH LAMP2 CCDC47 SNRNP200 GET4 PLCB2 PLRG1 RAB23 NAT1 ATP6V0C PLEK2 ITFG1 CLIC2 SF3B6 GPS1 RNF168 YWHAZ EGLN3 ALG3 EEF1E1 FANCI ORC4 TRAPPC11 SNCA XPO4 FHIT TMCO4 PIP4P1 IQSEC1 ACTL6B PALMD IFI44L LSG1 SCAMP1 AP5B1 DENND1C L3HYPDH XYLB ADI1 RNF20 SLC25A25 TSPAN14 HK3 ATP6V1E1 RBM42 MARF1 EPN2 SUPV3L1 APOOL ARSD ANXA11 SELENOM ARG2 NRM PPP1CA NDUFB10 SQLE UHRF2 COMMD4 NPTN AHSA1 RC3H1 MATN1 UPF1 PPP2R2D DOCK7 SMC4 XPO1 TSFM SEC23B LETMD1 BPNT2 GBP7 UXS1 SNX17 PLD3 STK10 HSPD1 CTBP1 MEAK7 HDGFL2 PSPH TRNT1 AOC1 STAU2 THOC2 CMTM6 NAGA ARID1A CLSTN1 AP1G2 PUS7 NUP37 COX20 RPP38 HLA-C DIS3 ATRX MPDU1 WDR74 KDM5B FIG4 AMPD2 CDC42BPB PLAT ENO2 DPP7 APOBEC3G SFRP2 UTP14A WDR12 HSP90B1 DERL1 ASPRV1 LMF2 SSBP2 RPP25 CCT7 ZMIZ1 PGAM4 DYM TDRD7 TMEM201 CADM1 ANP32E PIGO FARP1 TMSB10 POGLUT3 CTDSP1 PHAX MVK TPRG1L PRODH CAPZA1 ARSA KCTD16 PKN2 SSBP3 CPNE8 HNMT ANXA2 GOSR1 RNASEH2C ARL6IP5 APOB CUL2 CALB1 NUTF2 SNX4 C8orf82 QKI PRKAB1 TARS1 KRT83 SDE2 CEACAM3 OGDH ITGB1 SCLY PPFIBP1 OSBPL8 RPTOR CD8A GSK3A NAP1L1 FKBP8 GNB2 VPS35 MMS19 TSLIG1 OCLN UBE2A RPL7L1 P3H4 OAT ATP6V1F ERCC2 MRPL3 MMAB COG6 SFXN2 FKBP2 RNF181 COL17A1 MIF4GD PTGR1 GALNT4 NT5DC2 WDR62 PHF14 GAK SNX24 CYTH2 CKM TPBG PABPC4 MANBA WDR70 EMC1 TMEM33 NUP43 ANKRD22 NINJ1 SERPINB5 GIMAP8 COPS4 NARS1 ABHD17B GMPPA SDSL CRYAB CMIP LY75-CD302 NEBL SLC25A15 NGB AGPAT5 SRP54 PALM2AKAP2 ARFGAP1 OSTC CD200 MAGOH HEXA CLYBL ENGASE PMVK MAP2K7 USP24 GDI2 KRT86 HPGDS MAN1B1 CYB5R3 LIG3 LUC7L3 SPART OSGEPL1 RAB11FIP1 ATIC NIPBL CRADD MEST CSTF2T APBB1IP MACF1 WDR3 ZYG11B MRPS16 SLFN11 BLMH FCGR3A SCRIB POFUT1 IMP3 GANC RAP2B HINT1 CPNE6 IL1RAP RPS15 COA7 RBMXL1 BKGD FYTTD1 PIK3CA ACTR10 RMDN2 EIF3M RBBP7 CPNE7 NCKIPSD BAG5 CTPS2 FMO1 PIK3C3 RFC1 HSPA5 SAAL1 OXCT1 SART1 KPNA3 FBXL8 ENPP1 ABRACL AK9 NFKBIE TAF7 LBP XDH POC1B-GALNT4 WDR45B CCAR1 ABI2 LEMD2 VRK2 GRB7 FBXO38 F2 DCTN1 PI16 HMCES UFSP2 STARD9 BRI3BP AP4S1 MOB1A KPNA4 LNPEP NUBPL COA4 RPLP2 MGLL ACOX3 TPT1 MAP3K7 ERMP1 CAB39 TMPRSS11D DUSP11 CPOX TRAPPC2L NAA25 TMPPE EVA1B ASS1 RAP1B HLA-DRA AGO4 MAP2K3 SSBP4 SH3BGRL3 CHID1 KIF16B PPP2CB RPL28 GLRX DHTKD1 TMBIM6 GCHFR TCIRG1 MINPP1 NCAPD3 SMC2 ELANE DTX3L APOM UNC119B NECAP2 NAA10 RPL38 PADI1 MARK3 CXADR BTN3A1 FMNL3 MAP3K20 PRAF2 PSMD7 ZBTB7A DCP1A PABPN1 TWF2 GPX2 UBQLN2 ACTBL2 EIF2S3 ITGAL RPL21 RFC4 ABHD16A SLC30A9 HDGF GSTM4 WBP11 CPNE5 LDHAL6B MYO3B TRAF6 SRGAP2C KLK10 DDI2 PRMT1 ABCA8 SRPK1 NFU1 NFYB ZFAND1 USP9X ZZEF1 CASP8 AGO1 EGFR ZMPSTE24 PHF23 GPSM3 ELMO2 ZFP42 ERC2 DHPS EDC3 ADSL NUP62 DOLPP1 IAH1 TBC1D10C DNAJA2 CYTH3 EIF1 DOCK2 CEP85 SEC24B STAT5A GNS MPV17 SEC11C PLA2G4A GRHPR CD3E ARL2 RDX KANK2 USF1 FLG ATCAY DDX60L IL4I1 VRK3 PPP2R1B GLS BCL2L2-PABPN1 UPF3B CCNK RAB5C PGK1 INTS8 NAA11 GABPA POLR1D PSMD2 LY75 USP6NL PPP6R1 CORO7 CPNE4 DIS3L2 PTPRC VPS35L IRF2BPL SLC12A9 NCAPG2 KRT81 DYNLRB1 PDCD11 PLVAP CLTC PROCR TPRKB PPFIA3 INTS6 DAPL1 PIN1 DENND1B HLA-A EDEM3 PSMB2 PPP1R14A NRDC HOMER1 TMA16 ALKBH7 TBC1D23 RBM25 C8B PI4KB GIMAP1-GIMAP5 SRGAP2B PSMD9 SEC14L3 HGH1 NUCB2 RP2 CA12 TMEM109 THTPA SCYL2 PDXDC1 NEDD8 IFI16 TMX4 TEX264 PGR AP3S1 DPM1 SLC16A3 COMMD6 EIF2B3 RAP2C SNX29 ASAP1 IDH3G STRN4 SNX9 PPP1CC RECK YIF1A ATF2 DHX37 SELENOH NPM1 DHCR24 CCNY CKAP2 DDX28 MRPL18 DYNLRB2 MPZ INTS14 MTM1 SETD7 OSBPL11 GSDMA CLPTM1 HIBADH VPS18 WRAP53 RBMX GIMAP5 RTN1 KRT76 C19orf25 HDAC3 DDT PSAT1 PRPF18 TOP2B DARS2 CPNE9

Column: 12885_2026_16745_MOESM6_ESM.xlsx-brown_Proteins-Gene_symbol
Genes (352): CWC15 DDX42 TUBB2A EPB41L3 CCDC50 DPT FRYL TBC1D8B IKBKB FCER1G RAB9A MAP3K21 DNAJB1 TRIM21 GSN KPNA2 CANX LIN7C PNPLA6 PRDX1 CDH13 DYNC1H1 SRA1 BASP1 SEC24C UBE2V1 CPT2 PSMD8 NDUFV3 GRIP1 VEZF1 COL1A2 ERGIC3 RPL35A FKBP15 YTHDC1 METAP2 MID1 GNAQ APEX1 MSMO1 CTSA ANKRD17 MFAP2 CDKN2AIP SLC27A4 CTTN REEP3 TUFM HLA-DPB1 MAN1A2 CDK2 PSIP1 CAD PSMB6 RUFY1 SPRR2E PBK CTNNB1 GOLGB1 TENT2 HINT3 DYNLL2 NHERF1 PTPRF SOD3 RAB28 ACSL5 PTMA UQCRC1 RAB27A RAB8A CARMIL1 ZNF579 SNCG NUP35 ADPGK USP15 PGRMC2 PADI3 CD276 TECR WDR26 TMEM119 COL3A1 DYRK1B LMNB2 DDX17 PSMC6 MSRB2 POTEE MRC2 COG8 YARS1 CYB5B SPTBN2 NRF1 MPZL1 KRT17 POTEF COL28A1 STIMATE-MUSTN1 NFIC KIF5C SAR1B CNPY2 MYLK NFIX VASP P4HA1 RPL32 DFFA NHP2 PLIN3 DYNLL1 PAWR TRRAP TARBP1 MRPS28 DOCK10 VCL SAFB2 CENPK NECTIN1 SCAF11 HS1BP3 DHX32 MARCKSL1 MAP3K9 NUDCD3 TRABD SEPTIN7 YBX1 SCAF4 BCAR1 LIMK2 PLEKHA5 RRP1 DPYSL3 UNC45A ZNF768 DHCR7 MAP3K10 TRAPPC5 MDC1 RMDN1 NTMT1 CAPG BOP1 CHMP2B PPP1R8 PRPS2 SAA2 NUDC SYNPO2 COTL1 THRAP3 UGT1A7 SGSH TRIP13 TPX2 ADAM10 LTBP4 HMGA1 ZC3H18 GGA2 GLRX3 RBPMS STIM1 AJUBA CDK5 ACTR1B LMNB1 ABCE1 IFIT3 LAMA5 PON1 IFIT1B GORASP2 ANK2 PEG10 APOBR RPL5 ERI1 SEPTIN11 INPP5D COL5A1 PEX19 COG2 LIMCH1 GLA VPS4A SPRR2G ITGB6 TSC22D4 COL12A1 TMEM222 CNTN1 POTEI NFATC2 IGSF3 EIF4B EGLN1 PTGIS PPM1B DNAJC2 STAU1 LRBA BIN2 CHAMP1 MTDH ANXA3 ZDHHC5 CRABP1 PTK7 TMEM11 TUBB2B CPQ POTEJ ABHD10 KLC1 CPSF6 IQGAP3 PEDS1-UBE2V1 PRPS1 PCMT1 VPS26B PGGT1B DYNC1I2 VAMP8 GOLGA7 PRPF8 PTGS1 ANKRD13A DCAF13 ADIRF HMOX1 EIF4A2 AATF SDCBP EIF3CL MARS1 DYRK1A SUB1 BLOC1S1 PNMA5 ITGAM CBX1 FIS1 POFUT2 TACC1 APCS FTH1 LGALS9 JPT2 NHEJ1 PSMB5 GPHRA SKA3 SPNS1 MRPL53 NAE1 GBE1 TXNL4A TNFSF10 NOP58 LRG1 NUSAP1 NAGLU KIF5A GMPR2 RCN1 SAMM50 CARNMT1 PRKDC ALYREF HBM NDRG1 ATAD3C LSM3 TRIM24 BPHL EP300 CYP27A1 PRPS1L1 FUCA2 CRBN SERBP1 EIF3C RNF170 RAB8B TRIM56 MRPS24 HACD4 VARS1 CARS2 WDR91 GPHRB MLF2 FBXO42 DCAF1 STXBP1 SPRR2A ALDH16A1 ARHGEF1 ATXN2L NCSTN TMOD2 MMP10 RBBP4 HTRA2 UTP4 PUM1 PXDC1 SZT2 PPIL1 RPL34 MUSTN1 MAP3K11 TP53BP2 PFKFB3 PRKCSH PANK4 ESS2 HIP1 PRPF6 LRRFIP1 NELFE NPC1 GSTO1 POGLUT1 SSBP1 DNAJC9 TACC3 MYH10 PSME4 PML ABCB8 SPTA1 DCXR EMILIN3 GPAA1 EPB41L2 NBN ZNF326 UBE2NL SCAF8 NSMAF S100A6 SUCLG2 CREBBP FTO

Column: 12885_2026_16745_MOESM6_ESM.xlsx-yellow_Proteins-Gene_symbol
Genes (326): PC FMO3 STK25 GOLPH3 AMY2A VAMP7 BMS1 LCN2 AMY1C DDX25 MAP7D1 PPP1R1B NSFL1C PPP2R5D KXD1 RAE1 PFDN6 COL19A1 EXOSC3 KRAS APOC1 RFC5 ZNF532 NDUFA12 NECTIN2 RAB14 EMC2 UBAC2 IVNS1ABP TRAPPC8 SRBD1 SPC24 EIF2B5 NOC2L RING1 PHPT1 ADD2 MSLN ATP2A3 RFTN1 ERO1A UTP3 AGT MARCHF5 MAPK1 GALNT1 CBL COX5B KRT24 MRPL47 AP3S2 NCBP1 MTMR12 PLBD2 NMT1 SDHAF2 EIF2S1 HCK SPON1 RPS3 ORM1 PM20D2 TTC7A DCTN5 SGK3 SCARB2 COQ5 KIAA1191 NCF4 SORL1 VPS53 EXOC4 ACYP2 HADHB CTF1 LPGAT1 FAM50A MAOA ARIH1 ZCCHC8 ARHGAP26 COX6C KPNA7 LANCL1 ELOA CSNK1A1 PITPNM1 SYNRG ATP6V0A1 TTC27 COCH NKRF GSKIP FAM25A TLE4 FCSK PGPEP1 PLAA SLAIN2 ARRB1 NUP153 ADK MTOR RBBP9 NACA PARP4 ZER1 PAFAH1B2 HERC4 CARD18 AUP1 CDH6 JUP HLA-DRB4 RRP1B ESPN STK38L STING1 ACSS3 MED16 NQO2 GSDME EHD3 PDCD10 PARP9 DHX15 ALOX5 UEVLD TPM3 PBDC1 ACSF2 CEACAM1 FAM50B METTL14 GALNT6 QTRT1 ARHGDIA A2M MMP8 AP3D1 TKFC NHSL2 BOLA2 COG1 AMY1B IRF2BP1 GCLC SLC20A2 PYCR2 ACOT11 LMAN1 SSRP1 THEM6 IVL PTPA ATP1B3 MBP CCDC18 NELFB WDR24 C2CD5 CKS1B EIF5 MICAL1 AGFG1 SWAP70 HSPA13 HP NGFR SMURF1 KDM3B STK3 ZNF428 BDH1 RRM1 DGUOK OCIAD2 BLOC1S6 PDIA2 XPC AMDHD2 MACROH2A2 RAB11FIP5 FXR2 CD55 SPATA13 HLA-DRB1 NEXN PPFIA1 CDK18 GBF1 WFDC2 DDX6 GGT1 STXBP2 PITX3 GOLPH3L HSPA4L PRKAR1A UQCRFS1 C8orf44-SGK3 IFITM1 CPB2 CFB NADK2 VPS50 GNG12 C1orf50 PTRH2 SERPINB3 RANBP9 HPCAL1 MT-ND6 GABARAPL2 BCAS2 AGTRAP ADSS1 SFXN1 RSF1 ALDH5A1 CCAR2 NONO IPO7 PLXNB2 KIDINS220 PCNA RSRC1 ILF2 NES TMOD3 AARS2 PAPOLA USO1 CROCC TLE2 CLIC6 ZW10 TNFAIP2 GC B3GALT5 FAM25G TMX2 KRT9 RAVER1 RIC8B RPS6KA1 PRKACG RPP30 CSNK1A1L NR2F2 DPF2 ARHGAP27 ROCK1 AP1M2 GALE TMEM126A PSMC5 RHOT1 DYNLT1 BABAM2 SACK1E GBP5 TELO2 BOLA2B EXOG ERBB2 APOC3 OR10A2 TLE1 MIA3 AMY1A ARHGEF9 LAMB2 AMY2B SEC63 MYO1G HAX1 ST13 FBXO2 HDHD3 EIF2D JUN CYB5A IDH1 MICAL3 NEU1 TMEM223 RECQL GTPBP4 LRSAM1 GMDS FAM25C ATAD2B KRTDAP POMK ISG20L2 IFITM2 TNS2 PDE5A PPP2R5A IQGAP1 NT5E WARS1 GNAL GFER PAK5 LBH BUD23 ARAP1 MT-ND5 ARHGEF4 GRPEL1 RNF130 TIPRL BTN3A3 GTPBP1 CARD9 MYO1D NR2F1 GFPT1 DSTN F9 IFITM3 NUDCD2 CPM SLC35E1

Column: 12885_2026_16745_MOESM6_ESM.xlsx-green_Proteins-Gene_symbol
Genes (318): NRP2 ARHGEF17 DIAPH2 GLTP HADHA DPYS P3H2 MKI67 MIOS SLC27A1 FGF2 SETD1A CDKL5 TP53I11 SLC2A5 FAM149A UNC5B PPM1H SLC66A3 DHFR UBE2Z TBCB HTATIP2 PARVA SLC25A22 KRT78 SERINC5 MMP14 PTGR2 SERPINF2 ZFYVE19 ALKBH5 HMCN2 TXNDC9 CNP CDH11 SEPTIN4 TM9SF4 ACAD8 PPP1CB AXL NUDT4 MAP3K5 FBN2 USE1 TBL2 FRAS1 CCT5 CAPNS2 ADA2 WDR6 ATG16L1 PSAP MTIF2 VPS13C CSRP1 WWP2 MMAA ARID1B STX8 TNRC6B CD2BP2 PTK6 ERG28 ARGLU1 RTCA DRG1 SGCE PRUNE1 TNS1 KIT LMAN2L RIPK1 HDHD5 RPS27L TPM4 SFSWAP GUSB KANK1 CDC20 CYTH4 PPIAL4G FBXO3 PDLIM4 PGM2L1 PARP12 TBL1Y RTN3 VPS33A U2AF1 DCAF8 SACK1C MFF NLN MAPKAPK3 LAMTOR2 LARP4B SH3PXD2B PCP4 MYL9 PARD6G MIA2 KIF1C TFAP2C CKAP5 SERPINB10 FBL COLGALT1 ASNS MAPK4 CTPS1 PFKM ACTG2 CDC26 NLK GZMM RPS2 PI15 GALNT12 S100A3 STMN2 EPS8L1 GPI OS9 MTMR1 GTF2IRD2 BTK UBAC1 CDKL2 TSPO PAPOLB INPP4A SPARC PLAU INTS3 SLC25A12 ITGA8 PPP3CC FHL1 LTN1 PLEKHF1 NOL12 CRIP2 BZW2 ELAVL2 WWP1 HSPB8 EPHX1 DAB2IP SRC MECP2 MIDEAS RTL8B NOL3 PRORP ARHGEF11 FLT1 CARS1 AK1 MMP24 TBC1D17 CDIPT KLK12 NPC2 EI24 FLT3 RAC1 CNN1 FASTKD2 DDX18 MYO9B ITPA ADAMTSL3 SNRPA MPC2 LEFTY1 ARFIP2 OGA MYL6 THEMIS2 MID2 CDKL3 CLC GUCY1A1 ESAM DHFR2 DDX46 RIT1 DCTN3 CEP170B GTF2IRD2B STEAP1 NUMBL ZFYVE16 RRP12 LIMK1 FKBP9 RTL8A FLNC CNOT2 CEBPB ACTN1 KHDC4 TSPYL1 CASP6 CCNB1 PLA2G15 PFKL TCOF1 ACTC1 PDHX MMP15 KIF5B SH3RF1 PPIL4 GGH PRPF3 CEP170 BAZ1B ALG1 ACAN CDC27 YLPM1 CCDC127 HINT2 TATDN1 ACTB ACTG1 ALDH4A1 SLC25A18 DKC1 KLK11 FAR1 MIEN1 CLPTM1L ACTA2 CALML5 SIAE MCTS1 KLC2 ITCH DNAJB9 UBIAD1 DCUN1D1 CDKL1 CAMLG ZFYVE21 GTF3C3 PLGRKT NEMF STEAP1B FOLR2 COL15A1 PUM2 PDGFRA NHERF2 FBXO6 ADAM28 FCN1 AP3B2 UFC1 PFN1 APOBEC3F SYNM SNRPC TBC1D13 WASHC4 RILPL2 PRKAB2 JUNB RAC3 ASAH1 ZC2HC1A SLC67A1 EEFSEC GALK1 GTPBP3 INPP5K SEC24A PRKAA1 DNAJC11 FKBP7 TRAF5 ESYT1 PON2 MXRA7 ALOX15 TPM2 MMP11 UNC119 DAPK1 MRPL28 CDK5RAP3 HMGN5 TTC4 AP1M1 MAPK6 RAC2 PDLIM1 TAGLN KAT7 NCBP2 PPA1 HKDC1 DTNA BCL2L15 ACTA1 FLT4 STK36 NRCAM TPM1 DICER1 YIPF4 RGS19 LMCD1 PHF6 CCDC22 KDR
